Gene lists read by software from the paper's tables and supplementary files (Rummagene). Names were converted to human gene symbols, whatever the organism studied; row order is not kept.

Genes (905): NFKBIZ, C1orf54, LATS2, CD84, FRRS1, TLR2, PPP1R18, DSC2, CMYA5, PNRC1, PPP2R1B, ARAP1, SPATA13, GIMAP6, FUCA1, MECOM, TAX1BP1, RBM7, ELOVL5, YBX3, FCGR3A, LRRC8C, UNC93B1, NMI, SLC30A5, SLC30A1, BET1, ATP6V0E1, OSTC, FCGR2A, DNAJC22, HARS2, DOCK2, IRAK4, RIOK3, RNFT1, CD226, UBE2J1, SP100, PHC2, DAPP1, TRIM22, LCP2, HLA-E, PALMD, LY75, BNIP2, EPSTI1, SLC7A7, USP16, PLA2G4A, ARHGAP29, MGAT1, CD63, SLC35F5, CCDC102A, ARPC1B, RPS6KA1, ACBD3, DEGS1, TRIM38, CFLAR, HLA-A, CCR1, CHMP4A, S100A11, TYMP, FGL2, ANXA2, VASP, ADAM9, FAM187A, TPK1, IFITM3, HBP1, OSTF1, SFT2D2, TXNDC5, P3H2, SLFN12, TMEM179B, RRAS, E2F4, TLN1, TMCO1, CASP8, GASK1B, SEC11A, GTSF1, STX16, STAT3, OLFML2B, MYL12A, CFI, CD164, RNF14, DAB2, PIK3CG, GBGT1, NCKAP1L, BTN2A1, SBDS, LAIR1, REST, PCOLCE, NUP205, MAN2A1, IRF9, MUL1, SLC10A3, USP48, NIBAN1, TRIM21, ZNF267, TOR3A, ITGAV, DNAJC25, REEP3, KCTD9, ZNF18, FASTKD2, MIOS, DUSP11, PARP15, GOLT1B, IFITM1, PTPN2, KLF3, SIGLEC9, ATP8B4, SLFN11, PLPBP, NEK9, IFNGR1, B4GALT1, FPGT, EIF3M, ARPC5, CHD1L, ZNF449, IFRD1, ITSN2, CTSC, CSF2RB, MANEA, C1R, KRCC1, SIGLEC10, AIF1, TMEM59, CLDN7, SLC2A5, PDCD1LG2, CPM, TYW3, HIPK3, TM2D2, SOD2, SAMSN1, METTL18, OSBPL3, TOR4A, KBTBD2, PARP4, BIN2, FKBP15, LYSMD3, LPAR6, SELENOS, MBD4, RARS1, TWSG1, PLXDC2, TMEM209, RNASE4, AKIRIN1, IL6R, NOD2, HOXB2, SLC35B3, GTF3C6, RBM3, SKAP2, DNALI1, CYTIP, PIWIL4, CD33, ACSL1, TMX1, NFATC2, SLC35D2, TIGAR, GNGT2, SMIM5, TMEM255B, GLMP, MYO9B, CD109, DSE, IFT56, ATG4A, SLC25A24, GIMAP2, DPYD, LPXN, VSIG4, PARD6B, SSR1, ADPGK, SLC39A8, RNF149, TLR8, MBD2, LRRFIP1, GPN3, ARHGAP27, SLC35B4, WIPF1, LRBA, MOSPD1, APEX2, SRGN, MXRA8, CSF1, SOAT1, CPSF2, RFT1, GIMAP4, SERPINB1, RRBP1, SLMAP, ZBTB9, CD2AP, IL12RB1, PIK3AP1, SYK, NCF4, ETV3, SEC24D, ABHD15, SASH3, APOBR, STING1, NECTIN2, ADGRE2, LEPROT, SUSD6, RAB32, PROCR, ACAA1, HLA-DOA, MYO1G, TP53INP1, CD163, SLC66A3, MRPL32, SLC25A43, PSMB9, NRIP1, LSM5, ATG12, XCL1, IKBKE, IL18, IMMP2L, IL17RA, DLD, ADAM28, FAM76A, CD46, MSN, CD93, APOL3, GCC1, CLEC2B, ELL2, KYNU, PRKD2, PTAFR, LAP3, LCP1, FKBP14, CD53, PALM2AKAP2, CD40, RESF1, IFNGR2, SLAMF8, ELK3, EHD4, MORC4, TMEM35B, CAST, CLEC4A, TMED4, CASP4, RPS19, CLN5, CSTA, CAVIN1, DPH3, CEP41, RPN2, FBXL3, TGFBI, LRRC28, SLC1A5, DHX16, HAPSTR1, DCLRE1B, DNAJC21, RCSD1, ZNF394, SDHC, ZNF700, SPPL2A, IRAK3, SLC26A2, GCA, RILPL2, CYREN, ALG5, LYN, ARMC10, RASSF8, ZNF230, TXNDC17, KDELR2, EMP1, RRP36, MSR1, GBP3, TNFRSF1B, GPSM3, DRAM2, TLR7, FYB1, AP1S2, ZNF287, ALDH16A1, ANTXR2, STX4, ADAP2, TGDS, SLC50A1, GNS, ELF1, SRPRA, UFM1, WDR55, EMB, OTULINL, PTPN12, PDIA3, KIAA0040, ZCCHC9, COQ8B, MGAT4A, CDCP1, EFHC1, FPR1, RNF144B, NFKB1, IL13RA1, CYB5R4, ZNF761, TMEM109, GSTK1, C1QB, MLX, SAMHD1, TLR6, GOLPH3, FSTL1, CMTM6, CIDEB, LTF, MYOF, BCDIN3D, CFH, JAK2, SH3GLB1, C19orf38, NSUN2, GIMAP7, SRSF10, SCIMP, ARHGAP30, C1S, HCLS1, RNPEP, GPR65, DOCK8, CNPPD1, PARP14, PICALM, ROCK1, ALOX5, VPS54, MFSD1, C1QC, ARHGAP15, MS4A4A, KCNJ8, GSDMD, SERPINA1, FMC1-LUC7L2, C5orf15, STEAP3, ATG4C, IPO11, VAV1, MANF, PPIP5K2, NT5C3A, SETD9, CTR9, RER1, MOB1A, HLA-F, MPZL2, CSF1R, TPM3, CLEC7A, ZNFX1, ERGIC3, TMEM176B, MS4A7, MCM3AP, SLFN5, BLOC1S5, GLRX, SERPINB8, C1GALT1, ICMT, SLC2A9, GNAI3, KCTD11, CYB5R1, WASHC4, SELENOT, AIDA, RNF135, TMEM106A, PTGER4, BACE2, PSME4, ENOX2, MYCBP, UTP14A, LILRB1, CLIC4, TLR1, MIA2, SEC24A, SETX, WHR1, AVEN, EIF3I, CALD1, IL15, MTF1, AKR1B1, C3AR1, RGS18, METTL13, IRF5, CTBS, C2, SLC39A7, TMEM87B, MYD88, RC3H1, GMFG, OLFML3, ANGPT1, SCYL2, PALD1, CTDP1, SNX20, GPR34, SLC39A1, PYROXD1, HACD4, PSMB8, RBMS1, RHOH, CLPTM1L, NPHP1, ARHGAP24, RPF2, PRKAR2A, DAP3, SNX7, PARP9, TFEC, CTSS, RINT1, LAMA2, TICAM2, HPS5, NECAP2, RNASE2, TGOLN2, IBTK, ZNF224, EED, CEP120, FCHO2, MOB1B, IL10RB, LILRB4, CCDC146, PKD2, ARL5A, GAPT, CIMAP1B, NLRC4, TMED7, PCM1, STMP1, CASP1, SSBP1, FCHSD1, USO1, VAMP8, ARHGDIB, MR1, PIGC, RAB27A, ANG, LAPTM5, HDAC1, HLA-DMA, ARCN1, A2M, SIRPB2, ADPRS, CAPZA1, IKBIP, CDC42SE1, HAVCR2, LARP4, MNDA, LXN, ALPK1, CPVL, ATL3, SNAP23, PDE5A, PSMA5, DPY19L1, NFE2L2, ARL6IP5, BAZ1A, WASF2, CXCL12, ABCF2, HDAC7, MYDGF, HLA-DMB, STAT2, PBDC1, VCL, SNX2, SAMD9L, FYTTD1, SAMD9, BAX, ZNF585A, EPHX3, FUT4, HCK, GIT2, GLB1L, MYO7A, ERMAP, FAM114A2, BIRC2, DDOST, SLC30A7, TNFAIP3, DCK, SCPEP1, XPR1, CYB561A3, CNOT1, RUNX1, PSMC2, PODXL, TMEM62, FAM177B, WDR11, SH3TC1, ETV6, SPMAP2L, SLCO2B1, CYRIB, BTK, ISY1-RAB43, SLC30A6, ANKRD22, TENT2, CKLF, HEATR3, TCTN2, PRKCH, SLC61A1, GLA, ELMOD2, MGAT2, APH1A, TRAM1, THOC2, C1orf162, SEPSECS, TM4SF1, RBAK, TRPM7, EIF3B, USP53, AOAH, LHFPL2, CYBB, BCAP31, CPED1, FLNC, TNFSF8, ELF4, IQGAP1, MYO1C, GALNT12, IL10RA, FLI1, LIMS1, SRP54, ITGAM, RUFY1, GPR82, OXA1L, CGAS, CDK13, NBPF9, TTC12, TMEM50B, C1RL, ZNG1F, TNFRSF11B, C6orf62, SUMF1, LMAN1, TMEM230, M6PR, SLC46A3, TMED3, SP110, ZMPSTE24, C14orf119, CD300C, MLEC, HSP90B1, B2M, TASL, TNFRSF1A, FCF1, ZNF217, HMGXB3, CORO1B, BRMS1, RASSF1, ADPRH, PIGT, APOL6, IL16, RB1, CD302, ZC3HAV1, SCP2, SEC23IP, RIPK1, TSPAN6, OGFOD2, CAP1, TNFAIP8, UFC1, RHBDF2, BPNT1, MLKL, SMARCAL1, NCBP3, PNPT1, UXT, STARD3NL, IL15RA, PYGL, PPP4R3A, PXN, GIMAP1, TEX261, REXO2, ITGA2, FAM110C, LLPH, HLA-DRA, DDX60, NMNAT1, RHCE, BACH1, DNAH11, TPT1, TM9SF2, SERPINB9, CASP10, HSD3B7, ZNF226, TTC7A, FERMT3, RAP2C, PTPN22, CCNG1, RASGEF1B, BLZF1, HLA-DPA1, PTPN7, CNPY4, PDSS2, F13A1, MAGT1, WTAP, PGGT1B, MRM2, KCNQ1, GSAP, FAABTP, TMEM167B, PLSCR1, CALHM6, FLACC1, SP140L, ARHGAP18, ALOX5AP, PTPRC, MTHFD1L, CCR5, RARS2, FCGR2C, C8orf76, MIPEP, MDFIC, USP15, TPST1, LY96, C1QA, RUBCNL, EDEM3, VAMP3, SERPING1, POLR1F, OSTM1, BAK1, RNASE6, CEPT1, NFAM1, ZNF561, GUSB, GAB3, SIGLEC7, MED4, GANAB, VNN2, ABI3, IDE, COX19, SNX6, PNP, LPCAT2, NOP14, KMO, SUGT1, MS4A6A, HLA-DRB1, HUS1, CLIC1, HSPA4, TGFBR1, HSPA6, FCER1G, DAP, IKBKB, ZNF701, TGFBR2, NAMPT, ENTPD1, CHI3L2, EOGT, CYSLTR1, PIK3R5, STXBP3, SLC38A9, RAP1B, CEBPZ, CERS2, EDEM2, GPR160, DDB2, EIF4H, HFE, TNFRSF11A, MAP3K8, IL4R, CD68, ZNF180, ALG6, COL4A6, RECQL, ZNF12, BCL10, ZDHHC12, LRRC25, CAPZA2, SLC38A6, DTX3L, IKZF1, CD86, ETHE1, CARD16, CMTR2, TMF1, DBNL, NOD1, ZNF473, ATP7A, SLA, SH2B3, STXBP2, TMED9, XRCC4, SYPL1, YRDC, DNAJC3, NID2, SMIM3, CIAO2A, LAT2, NAGA, AIFM1, TANC1, INAFM2, STYX, LOXL3, TES, TMEM138, CD300A, CNEP1R1, UTP3, MAPKAPK2, TDO2, SERPINB6, HHEX, STK10, ANXA1, MXRA5, NHLRC3, ERP27, FCGR2B, CBX3, MTTP, PRPF38B, RECK, TBXAS1, CD4, RBM47, ZNRF2, STAT5A, SLC9A8, FNDC3A, PLB1, RHOA, XAF1, NFE2L3, TBK1, CARD6, EVI2B, PPIE, BBS4, EHBP1L1, VRK2, CNTF, NAIP, PDIA5, SQOR, RAP1A, PLBD1, CREB3L2, LTV1, UBE2F, THEMIS2, PTGS1, REEP4, IFI44, MAP3K7, TMTC2, GIMAP8, SYTL3, VAMP7
Column: Table2.XLSX-Sheet1-Supplementary_table_2_The_top_1000_genes_correalated_with_risk_score_in_CGGA_database
Caption: Click here for additional data file

Genes (965): ERF, CMTM6, CISH, CTF1, LTBR, P4HB, PDIA4, RPN1, SERTAD1, TRIP6, NFKBIB, CALU, HLA-DMA, KDELR2, CTSB, ACSS3, SLC35D1, VAMP8, NEK6, LAMC1, PTGIR, SLC39A8, PHYKPL, CFLAR, RGS19, CTNNA1, CKAP4, PALM2AKAP2, FBLN5, TPST1, TMBIM1, IL15, VKORC1, PLCE1, RIPK3, SH2D2A, UNC93B1, LRRFIP1, HRH1, DDB2, P3H4, ICMT, PLB1, RRAS, VASP, SLC25A24, DHRSX, DERL3, IFITM2, LACTB, ABRACL, TMEM53, RPA3, YKT6, FAP, FCER1G, WIPI1, TRIM38, GPX7, HMG20B, ARHGEF1, SOD2, PIPOX, KCTD14, SWAP70, PLEKHA4, RAB32, HLA-F, CCDC137, NUAK2, HDAC7, PVR, EYA4, TMEM248, SNAI1, ALDH16A1, IGFBP3, ZNF217, CUBN, SLC27A3, PDCD1LG2, TMEM217, NOX4, MYL12B, NLRC5, ARSJ, GMPPA, MIPEP, ADA2, MRC2, LATS2, TPM4, CASP4, FZD5, MYD88, HLX, PLOD3, LOXL2, VRK3, ECE1, BGN, PTGR1, ADPRS, RUVBL2, ANXA1, FZD6, CCDC9, AGTRAP, PLEK2, GTF2E2, MYOF, FKBP10, NAT14, NAB2, BCAT1, FERMT3, GDF15, FLOT2, EVA1B, NFE2L3, SOCS3, SPPL2A, SIL1, ETV6, ARF6, PLXND1, CNOT11, HSD3B7, AQP5, SDC1, DCAF15, TIMCC, PDCD5, TNC, TRAM1, TRIOBP, SCPEP1, RARS1, SPRY1, RREB1, DYRK3, KIAA0040, NRBP1, SLC12A7, P3H2, PYGL, SLC17A9, C1RL, CEBPG, TNFRSF11B, FSTL1, SYDE1, GALM, TNFRSF1A, CD74, NANP, GCLM, CNPY4, PSMC2, GSTK1, PRG2, CDC42, COLGALT1, GRAP, PSMD9, TMOD3, GRN, CHI3L2, PLSCR1, TMEM43, SLC49A3, SAT1, CSNK1G2, B3GALNT2, SP140L, RAB38, SLFN12, VAMP5, GYS1, HSPG2, IRF1, MYO1C, CAPNS1, SYNC, LAMC3, SEC61B, PPCS, CD276, C2orf66, BCAS4, EHD2, IQGAP2, TMEM50A, ZNF875, GGACT, ZNF552, CLDN23, MFSD12, LMO2, CD93, RPF1, SERPING1, IMPA2, DCTD, HDAC3, F11R, RGS3, ZDHHC1, EVC, IGFLR1, MAP2K3, SMS, NCF1, CSTA, WDR77, CAPZA1, SNTB2, CD151, HEBP2, FAM111A, SLC16A3, CAVIN1, GBP3, PNKP, TES, IFITM3, HAT1, CEBPD, TCIM, GMPPB, FTL, BAX, FABP5, NUP37, KLHDC8A, CEP112, AKT2, SERPINB1, BTG3, CYBA, TPD52L2, ZCCHC9, FXYD5, RIN1, ERCC1, BAK1, FBXW9, EDEM2, S100A16, TM4SF1, ZSCAN5A, SMIM3, C1R, QNG1, AEBP1, RNFT1, SLC25A43, ACADVL, TMEM214, NPC2, RABEP2, ESYT1, ICAM3, VIM, SFRP4, HLA-E, PECAM1, CKLF, DTX2, SH3GLB1, ZNF45, RER1, DAPK3, MLKL, ACTL10, TNFAIP6, P3H1, SUMF1, STAC, RBMS1, TNFRSF10C, COLEC12, PDPN, CLIC4, SHISA5, TAGLN2, BCL10, SERPINB8, CD248, FLII, BACE2, AP5Z1, RUNX1, PHETA2, PLSCR3, MAPKAPK3, EPCIP, SLC43A3, GNG5, REXO2, ECSCR, GMFG, F3, TOR1B, GNL2, PXN, BTN2A2, TBX19, TEAD2, MRPS12, SEC61A1, SERPINH1, EVA1C, SLC75A1, LAMB2, LAMB1, PTGER4, ZNF613, CHST2, EHBP1L1, ISG20, ULBP3, RINL, AOX1, EOGT, ARHGAP18, PTPN22, PHTF1, COL5A3, ASL, PPIB, C8orf76, CDK2, SLC25A45, GAL3ST4, MAPKAPK2, TWF2, MYO1G, PSRC1, DNAAF5, SCMH1, PIGT, TCIRG1, PDIA5, SPINT1, MED8, PSMB8, IRAK4, MUL1, HSP90B1, ITPRIPL2, ADPGK, TAPBP, TNFRSF12A, HMGCL, SURF4, NMNAT1, SLC11A1, SERPINB6, RNF135, SH3BGRL3, ERP44, TSPAN4, NAGA, SLC10A3, ITGA3, LOXL1, APOBR, SZRD1, NOD1, GPX8, NRP1, SLC39A7, HEXA, GPR3, STAT5A, NEK8, LSM10, S100A4, ARL9, WTIP, STK38, CEP89, CLIC1, CNIH4, MGME1, POLR2L, GRWD1, OCIAD2, AHR, NFKB2, LAMA2, RRBP1, FAM181A, TRPM4, REEP4, TMEM255B, DDOST, MAP3K6, ANXA5, POLR1D, S100A11, TEAD3, RAP2B, GLA, LMAN2, FCGR2A, DYNC2I2, CD44, HS3ST3B1, MTMR11, DOK3, RIPK1, TTC23, RAB42, CASP8, CHST14, DHDDS, EFNB1, OLFML2A, POGLUT3, ARPC1B, TGFB1, TSLIG1, PDIA6, DPY19L1, TMSB10, ETF1, ECHDC2, MCUB, LGALS3, CPSF4, TMCO4, MICALL2, SERPINA3, ACCS, PLOD1, SGSH, CAST, CDKN2C, FHL3, DENND2A, MR1, SPRY2, GAPT, CNN3, QPCTL, IGFBP7, ANG, CARD9, RASSF1, GLRX, LAMA4, MAN1C1, SHKBP1, YIPF2, RAB34, ERMAP, OSMR, PLP2, ADPRH, SLC8B1, ASB9, RUBCNL, LGALS1, HS2ST1, FNDC3B, ARSA, MLX, ADGRE2, ITGB3BP, RBM42, ACTB, TTC7A, LAMB4, ARID5A, TOR4A, VENTX, DRC4, POLD1, CRELD2, PUSL1, MSR1, GCH1, BMP1, NPNT, SLC35F5, ARHGDIB, RHOJ, PARP9, PSENEN, IFNGR2, CDCP1, GON7, ACOT9, TMUB1, CUL7, CHPF2, BCL2L12, ZYX, CRISPLD1, TIFA, PLAU, MXRA8, MYCBP, SMG9, TGIF1, MANF, PTPN2, ARPC5, NMI, NADK, SVIL, MVP, FZD1, RAB8A, BCAM, OPA3, PHF11, NSUN7, GGCX, DPP9, EMILIN1, FRMD8, ERGIC1, ALG2, SELENON, CFI, RAP1B, CHSY1, YIPF1, ARPC2, VASN, TM9SF1, NUDT19, FLT3LG, MEOX2, TMEM147, SLC39A1, CARD19, GLMP, GALNS, SIPA1, PIEZO1, FKBP9, CD302, TNFRSF14, GSS, SRPRA, EVC2, ATG4A, B3GNT5, DENND2D, ALG6, TMEM150A, TPM3, CLEC18B, TSEN34, ATRAID, CD58, TOMM40, HLA-B, EFNB2, BIN3, SHC1, PTGS1, PDIA3, PLOD2, ANXA2, ITGA5, SIX5, PARP12, MBD2, TMEM107, SNRPD2, SLC25A19, PAK4, IFT25, PPP1R3B, MYL12A, TAF12, WARS1, PSMA5, PRPF31, DHX34, S100A10, ACTN4, DTX3L, COL4A2, IER5L, CROT, CLEC5A, FYCO1, ARHGAP9, SLC25A39, PGAP6, GEMIN7, FURIN, TP53I13, CLEC18A, PPIC, SLC35A2, NEMP2, COQ8B, FCHSD1, RNF19B, ZNF155, ITGA7, PTX3, PLXNB2, SP100, MGAT4B, MSN, TXNDC5, RPN2, CPQ, TUBB6, OST4, ALG12, TMEM60, TXLNA, FABP7, SH2D4A, ADAMTSL4, LAMTOR5, IL10RB, DMRTA2, ZNF600, TOR3A, KANK2, FCGRT, GPR65, IFI30, FHOD1, FAM91A1, SQOR, WDR1, BCL3, TCTN2, ARSD, MAN2B1, TCF7, CGAS, DIRAS3, COL5A2, LXN, PARVG, CCDC102A, AP2S1, KTI12, FAM114A1, CASP6, SOCS2, MGAT1, STEAP3, RTCA, GNG12, ITGB1, TMEM176B, MOCOS, HFE, IRF3, IFT122, IL4R, MOV10, GSDMD, CASP1, PRKD2, PGPEP1, SBNO2, ZDHHC18, ZDHHC12, SEC24D, MRGBP, TWIST1, MUC1, FGFRL1, SERTAD3, NBEAL2, CMTM3, GSAP, AK2, OLFML3, CALD1, ZNF584, XKR8, OSCAR, ATF5, GALNT2, SLC66A3, TCTN1, FAH, STAT3, CARD16, SLC30A7, APOBEC3G, PDLIM1, MAP7D3, ZNF787, CHMP2A, TNFSF12-TNFSF13, MYH9, MMP14, RFC2, CCDC125, COPZ2, ACTN1, PALLD, FCGBP, ALPK1, ELK3, TMT1B, PFN1, PLA2G5, PLBD1, PCSK5, TENT5A, BATF3, EFEMP2, DEDD2, CA13, KDELR1, SPATS2L, APOBEC3D, KHNYN, STK40, CDC42EP5, LCTL, CTSA, HLA-DRB1, SERPINA1, PCED1B, EFNA4, RHOC, LY96, MRPS15, C1orf54, GLB1, B2M, PMM2, FRRS1, DTYMK, MICA, C19orf44, CD2AP, PCOLCE, HDAC1, FADD, PROS1, ANO6, NEXN, ORMDL2, EMP3, CAMK2D, WEE1, SLC2A10, RCN3, CD101, MOB3C, TMEM154, MAGOH, UPP1, LMNA, ST8SIA4, SAMD9L, PSME2, ARL4C, NFKB1, TMBIM4, EGLN2, RAB27A, BTBD19, SZT2, ELF4, TRIP10, TRIM5, RNPEP, ITPKC, MKNK2, IFFO1, SDF4, LHFPL6, PSMC4, ICAM1, CAPG, CHPF, ALOX5AP, SHROOM3, GUSB, AP1S3, SLC2A4RG, DPYD, INAFM1, PRXL2C, CASP7, UBE2J2, IL15RA, CD109, SLC66A1, CD63, DNPEP, TIMP1, PRICKLE3, PIK3R6, PTBP1, B9D2, ARAP3, HSPB1, APOBEC3F, B3GNT8, JAG1, MOB3A, HLA-C, FBLIM1, C1S, PROSER3, TBC1D1, ERI1, FAM20C, FLNA, NIBAN1, MGST2, GJC1, LAP3, TICAM2, MARVELD1, PROCR, DMPK, RAB13, PKD2, TXNDC17, RBP1, H6PD, DNAJB11, SMAGP, LSP1, OAZ1, TRAPPC3, EXOC3L2, CLEC2B, EIF3I, TRADD, POMGNT1, CNOT12, COL4A1, ETHE1, FPGT, TGFB1I1, LOXL3, OSTC, SNAPC2, LDHA, GAB3, LGALS3BP, NTAN1, ANTXR2, EPHB4, PLK3, TXNDC12, ANXA2R, TSPO, DERL2, ENPP1, ABHD15, GNS, CALR, ZIC2, MYDGF, TMEM106C, VAV3, HIC1, PTPN7, FUCA2, TRAF5, IKBIP, CARM1, SOCS1, ERBB2, APOBEC3C, MAP3K14, PDLIM7, TMEM51, STK17A, ZNF816, ABCC3, CPVL, RELL1, FLOT1, CD40, RILPL2, BST2, GADD45A, TMEM109, PTGFRN, IFT56, EPHA2, TSTD1, IQGAP1, PDGFA, DNASE1L1, GALE, HSPA5, FES, ACAA2, CALHM2, KCTD9, CD164, CTBS, ZFP36L2, TNFRSF19, TOM1L1, HLA-A, MAP3K20, MRM2, PTPN12, CEBPB, PDLIM4, MACC1, RELB, TMEM230, CTSZ, GNB2, DAP, SUSD2, PDRG1, NAMPT, TWSG1, IGFBP2, POP4, SEPHS2, S100A6, TPRG1, FKRP, TUBA1C, FAAP24, UNC45A, HM13, ENG, CABP4, NUCB1, RUFY1, SRPX2, AGPAT2, PPM1M, APOL1, PLS3, ALG3, NECTIN2, SMCO2, IL7, ZNF530, LEF1, RBPMS, TMED9, FBXO17, BOLA3, TMEM234, THBS3, GZMH, FUCA1, PABPC4L, HEXB, PEPD, LPAR6, KDELR3
Column: Table1.XLSX-Sheet1-Supplementary_table_1_The_top_1000_genes_correalated_with_risk_score_in_TCGA_database
Caption: Click here for additional data file

Genes (10): NECTIN2, CADM1, NECTIN1, NECTIN4, PRR4, CADM2, CADM4, PVR, CADM3, NECTIN3
Column: fgene-12-718717.nxml--Gene_id
Caption: family and necl genes based on a literature review. The details are shown in **Table 2**  Basic characteristics of NECTIN family genesBL2NECL3BlgRNECL4CD355ED4HVEBPRR3LNIRPVS

Genes (10): NECTIN2, NECTIN4, CADM4, CADM1, NECTIN1, CADM2, CADM3, PVR, CRTAM, NECTIN3
Column: fgene-12-718717.nxml--Official_symbol
Caption: family and necl genes based on a literature review. The details are shown in **Table 2**  Basic characteristics of NECTIN family genesBL2NECL3BlgRNECL4CD355ED4HVEBPRR3LNIRPVS

Genes (9): NECTIN1, PRR3, CADM4, CRTAM, NECTIN4, CADM1, PVR, NECTIN2, CADM2
Column: fgene-12-718717.nxml--Synonym_s
Caption: family and necl genes based on a literature review. The details are shown in **Table 2**  Basic characteristics of NECTIN family genesBL2NECL3BlgRNECL4CD355ED4HVEBPRR3LNIRPVS

Paper: PMC8672115
